Source: Rummagene, which extracts columns of genes from supplementary tables. Genes are given as human symbols even where the study used another organism, and not in the table's order.

Genes (5): C6, C5, C2, C4A, C3
Column: v1.xml-Table_2-Class

Paper: PMC13765063
